Paper: PMC6423013
Gene lists read by software from the paper's tables and supplementary files (Rummagene). Names were converted to human gene symbols, whatever the organism studied; row order is not kept.

Column: 41598_2019_41215_MOESM2_ESM.xlsx-SeraSeq_ctDNA_V2-Seraseq_ctDNA_v2_Reference_Materials
Caption: List of target variants and enrichment primers
Genes (26): AKT1, APC, ATM, BRAF, CTNNB1, EGFR, ERBB2, FGFR3, FLT3, FOXL2, GNA11, GNAQ, GNAS, IDH1, JAK2, KIT, KRAS, MPL, NPM1, NRAS, PDGFRA, PIK3CA, PTEN, RET, SMAD4, TP53

Column: 41598_2019_41215_MOESM2_ESM.xlsx-192plex_panel-hg19_0_based
Caption: List of target variants and enrichment primers
Genes (71): ABCC8, ABL1, ACADS, ADAMTS2, ANTXR2, APC, ARSA, ATP7B, ATR, BCKDHA, BRCA1, CDH23, CDKN1B, CLN5, COL1A2, CSMD1, DIS3L2, DMD, DNMT1, DOT1L, EGFR, EPHB2, ERBB2, EXO1, EXT1, F5, FANCD2, FANCI, FGD4, FGFR2, FGFR4, FLT3, FLT4, GCDH, GEN1, GRIN2A, HERC1, IL7R, JAK1, KEAP1, KIF1B, KMT2C, KMT2D, LRP1B, LRPPRC, MAP7, MTHFR, NCOR1, NEB, NEK2, NOTCH1, NOTCH2, NTRK1, OTC, P2RY2, PAH, PALLD, POLE, PRX, PTCH2, RAD50, RNASEL, RPGRIP1L, SCNN1B, SF3A1, SLX4, SMPD1, SRP72, SYNE1, TUBA3C, XPC
